Paper: PMC3611935
Source: Rummagene, which extracts columns of genes from supplementary tables. Genes are given as human symbols even where the study used another organism, and not in the table's order.

Column: mv-v19-654.nxml--Gene
Caption: CA4, CRX, PRPF31, PRPF8, and PRPH2 presented in the chimeric libraries were also analyzed (**Table 2**)  Mutation detection in single and parallel NGS1Chimeric sample%VariantCA4CRXPRPF31PRPF8PRPH2RHORP1
Genes (7): CA4, PRPF8, RHO, RP1, PRPH2, PRPF31, CRX
